Paper: PMC6872503
Gene lists read by software from the paper's tables and supplementary files (Rummagene). Names were converted to human gene symbols, whatever the organism studied; row order is not kept.

Column: Table_2.XLSX-Sheet1-Table_S2_P-values_of_46_genes_that_showed_causation_or_association_or_both_with_the_right_temporal_lobe_region; Table_2.XLSX-Sheet1-Unnamed_3; Table_2.XLSX-Sheet1-Unnamed_6; Table_2.XLSX-Sheet1-Unnamed_9
Caption: temporal left lobe, and the right temporal lobe as seen in Supplementary Tables S1, **S2**  Click here for additional data file
Genes (24): AKAP5, AKAP9, ANKZF1, CCDC179, CD33, COBL, DDX52, FAM162B, FGF4, FOLR2, FRMD6, H3-3B, HARS1, NBR1, PIGC, PKDCC, PRM1, RABGGTA, SAA2, SCYL1, SLC9B2, SPATA21, YTHDC2, ZBTB1
